Gene lists read by software from the paper's tables and supplementary files (Rummagene). Names were converted to human gene symbols, whatever the organism studied; row order is not kept.

Genes (11): RPS26, RPS19, RPS18, RPS16, RPS24, RPS25, RPS20, RPS15, RPS21, RPS23, RPS17
Column: bjsports-59-22-s001.pdf-19-S14

Paper: PMC12703331
